Paper: PMC11080123
Gene lists read by software from the paper's tables and supplementary files (Rummagene). Names were converted to human gene symbols, whatever the organism studied; row order is not kept.

Column: 12967_2024_5251_MOESM2_ESM.xlsx-S3-Table_S3_Top_100_corelated_genes_based_on_the_LinkedOmics_database
Genes (93): ACSL6, AOAH, APOD, ARL11, ARMCX5, ARSD, ASB12, BRCC3, C1GALT1C1, C2, C6orf89, CCDC120, CXCR3, CXorf65, CYP4F2, DAB2, FMO4, FOXO1, FOXO4, FRMD5, FUNDC2, GAD1, GLRA2, GNL3L, GRM8, GTF2IRD2, GTF2IRD2B, HNRNPH2, HOXB9, IL3RA, ISX, IZUMO2, JADE3, KLF8, LRRC2, LRRN2, LY6G6D, LY6G6F, MAGED2, MAML2, MED12, MSL3, MTM1, MTMR8, MUC12, MUC20, MYBPC1, MYLK4, NOX1, OSBPL2, OTULINL, PAH, PDHA1, PHF8, RAC3, RNF113A, RUBCNL, SAP30L, SATB2, SHROOM4, SLC1A7, SLC25A43, SLC2A9, SLC35A2, SNX12, SPIN2A, ST6GAL1, STEEP1, SYN3, TCEANC, TMEM185A, TMEM63C, TMLHE, TRANK1, TRMT2B, TRPM6, TSPAN6, USP27X, USP30, VAV3, WDR45, ZBTB10, ZC3H12B, ZC4H2, ZDHHC9, ZNF275, ZNF43, ZNF470, ZNF577, ZNF630, ZNF75D, ZXDA, ZXDB
